Source: Rummagene, which extracts columns of genes from supplementary tables. Genes are given as human symbols even where the study used another organism, and not in the table's order.

Genes (7): C2, C3, C4A, C5, C6, C7, C9
Column: ao4c06661.nxml-Table_1-comp; ao4c06661.nxml-Table_2-analog

Paper: PMC11740130
